Gene lists read by software from the paper's tables and supplementary files (Rummagene). Names were converted to human gene symbols, whatever the organism studied; row order is not kept.

Genes (60): ABCB1, ABCC2, AKT1, ARID1A, AXIN2, BCL2, BRD4, CCND1, CCNE1, CD274, CD4, CD44, CD68, CD8A, CDH1, CDK1, CDK4, CDKN1A, CDKN2A, CDX2, CHEK2, CTLA4, CTNNB1, CXCR4, EGFR, ERBB2, ERCC1, ESR1, FOXP3, GZMB, HAVCR2, IDO1, ITGA6, KIT, LGR5, LYZ, MDM2, MET, MLH1, MME, MS4A1, MSH2, MSH6, MUC2, MUC5AC, MUC6, PAX5, PCNA, PDCD1, PDCD1LG2, PLA2G2A, PMS2, PTEN, PTGS2, TP53, TP53BP1, TTF1, TYMS, VEGFA, VIM
Column: KONI_A_1792038_SM7943.doc-0-Antibody
Caption: Supplemental Material  Click here for additional data file

Genes (5): CD274, CD4, CDH1, GZMB, PAX5
Column: KONI_A_1792038_SM7943.doc-10-Feature
Caption: Supplemental Material  Click here for additional data file

Paper: PMC7470183
